Paper: PMC4448281
Gene lists read by software from the paper's tables and supplementary files (Rummagene). Names were converted to human gene symbols, whatever the organism studied; row order is not kept.

Column: 12859_2015_574_MOESM7_ESM.xlsx-Summary_of_Protein_Strcuture-phyre2
Genes (7): CHCHD7 CKMT1B CRTC2 MYH11 PRDM9 TNNI2 TPM1
